Paper: PMC10577988
Gene lists read by software from the paper's tables and supplementary files (Rummagene). Names were converted to human gene symbols, whatever the organism studied; row order is not kept.

Column: 12915_2023_1725_MOESM5_ESM.xlsx-gene_name-Human_Gene_Symbol_and_Link
Caption: and cavefish versus surface fish at 72 h postfertilization [31, 79, 80] (Additional file **5**)  Additional file 5. GO term re-analysis of the 72-hour post-fertilization transcriptome. For the RNAseq transcriptome analysis, variation in gene expression was analyzed using previously published RNAseq data (GenBank Sequence Read Archive (SRA), accession code: PRJNA258661) [26, 80, 105]. The data were analyzed by following previously published protocols [31, 106]. Gene ontology terms (GO terms) were analyzed using the AmiGO 2 platform [107]
Genes (1546): AAGAB, AARS1, ABCB1, ABCC6, ABCC8, ABCD1, ABCG2, ABHD2, ABHD5, ABHD6, ACBD3, ACLY, ACO1, ACOT13, ACOT4, ACOX1, ACSL5, ACSL6, ACTL6B, ACTR1B, ADAM11, ADAM17, ADAM22, ADAM23, ADAM8, ADAM9, ADAMTS15, ADAMTS9, ADARB2, ADCK1, ADCY1, ADD1, ADD2, ADD3, ADM, ADO, ADSS2, AEBP1, AEN, AFF1, AGL, AGTPBP1, AHCY, AHCYL1, AHCYL2, AHNAK, AHNAK2, AIF1L, AIFM1, AK4, AK5, AKAP13, AKR1A1, AKT3, ALDH3B1, ALDH9A1, ALPK1, AMOTL2, ANAPC15, ANGPTL4, ANK1, ANK2, ANK3, ANKRA2, ANKRD29, ANKRD6, ANKS1A, ANKS1B, ANTXR2, ANXA2, ANXA6, AP1AR, AP3M1, AP3M2, APBA2, APBB1, APEX1, APLP1, APMAP, APOE, APP, ARFGAP3, ARFIP1, ARHGAP26, ARHGAP31, ARHGAP44, ARHGAP45, ARHGAP5, ARHGAP6, ARHGEF2, ARHGEF25, ARHGEF39, ARHGEF6, ARHGEF7, ARHGEF9, ARL13B, ARMC1, ARMH1, ARRDC3, ARSG, ASB13, ASB8, ASCC2, ASPHD1, ASPHD2, ASXL2, ATAD3C, ATF1, ATG16L1, ATL1, ATP10D, ATP1A1, ATP1A3, ATP2B1, ATP2B2, ATP2B3, ATP5F1A, ATP6AP1, ATP6V0A1, ATP6V1A, ATP6V1B2, ATP6V1C1, ATP6V1D, ATXN7L3, ATXN7L3B, AXL, B4GALNT1, BAG3, BAZ1A, BBOX1, BBS7, BCAM, BCAR3, BCAS3, BCCIP, BCL10, BCL11A, BCL11B, BCL3, BCO1, BICD1, BIRC3, BIVM, BLMH, BMERB1, BMP2K, BMPR1A, BMPR1B, BNIP2, BNIP3L, BORCS5, BRAF, BRD8, BRPF1, BTG2, BTG3, BTN2A2, BTN3A1, BTN3A3, BUD13, C11orf68, C1QTNF4, C2CD5, C3orf18, C5orf22, C6orf62, C8orf82, C9orf72, CA10, CABP1, CACNA2D2, CACNA2D3, CACNB1, CACNB4, CACNG2, CADM1, CADM2, CADM4, CADPS, CADPS2, CALM2, CAMK2B, CAMKK2, CAMTA1, CANX, CAP2, CAPG, CAPN13, CAPN2, CAPNS1, CARD14, CARMIL1, CASD1, CASS4, CAV2, CBLN2, CCDC117, CCDC136, CCDC40, CCDC81, CCM2, CCNF, CCNG1, CCNI, CD151, CD200, CD274, CD302, CD99L2, CDC14A, CDC42EP4, CDC42SE2, CDCP1, CDH18, CDH6, CDK10, CDK14, CDK4, CDKAL1, CDKN1A, CDKN2D, CDT1, CEBPB, CEBPD, CEBPZ, CELSR1, CENPL, CEP68, CEP97, CES3, CFAP36, CFAP43, CFAP44, CFAP53, CFI, CFLAR, CH25H, CHD1, CHN1, CHRM1, CHRNB3, CHST11, CHST3, CIRBP, CKAP5, CKMT1B, CLASP2, CLCN4, CLDN18, CLIC1, CLK4, CLMP, CLSTN1, CLSTN3, CLU, CLVS2, CMAS, CNDP1, CNMD, CNNM1, CNOT12, CNOT6, CNP, CNRIP1, CNTN2, CNTNAP1, CNTNAP2, CNTNAP4, CNTNAP5, COA7, COL14A1, COL18A1, COL1A1, COL25A1, COL27A1, COL7A1, COPS3, COPS4, COPS6, COQ6, COQ8A, CORO2B, COX5A, COX7A2L, COXFA4, CPAMD8, CPEB4, CPLX1, CPLX2, CPNE3, CPNE9, CPT1A, CREM, CRK, CRKL, CRMP1, CRTAC1, CSMD1, CSNK1A1, CSRNP3, CSRP2, CSTB, CSTF2, CTH, CTNNBIP1, CTR9, CTSC, CTSF, CTSH, CTSS, CUL1, CXCR4, CYB5R2, CYBA, CYBRD1, CYFIP2, CYP26B1, CYP4X1, CYSTM1, CYTH2, DAAM2, DACT2, DARS2, DBI, DBX2, DCAF13, DCAF8, DCC, DCLK1, DCPH1, DCTN1, DCTN2, DCUN1D2, DCUN1D4, DDIT3, DDIT4, DDX1, DDX21, DDX3Y, DENND2A, DEPDC5, DEPTOR, DERL2, DGCR2, DGKI, DHRS3, DIRAS1, DIRAS2, DLEC1, DLG3, DMRTA1, DNAH10, DNAH2, DNAJA4, DNAJB1, DNAJC1, DNAJC16, DNAJC2, DNAJC6, DNM1, DNM3, DOCK3, DOCK6, DOK1, DOP1A, DPH7, DPP10, DPP6, DRG1, DSC2, DTWD2, DTX3, DTX3L, DTX4, DTYMK, DYNC1I1, DYNC1LI1, DYNLT1, ECI2, EDA, EEF2KMT, EEIG2, EFEMP2, EFNA5, EFNB1, EGLN1, EHD1, EHD3, EHD4, EIF2B3, EIF2B5, EIF3F, EIF3J, EIF3K, EIF4E2, EIF4G3, ELAPOR2, ELAVL2, ELAVL4, ELF4, ELK1, ELMO1, ELMOD2, ELOA, ELOVL4, ELOVL5, EMC8, EMILIN3, EML1, EML2, EML6, EMP1, ENO2, ENPP2, ENPP5, ENPP6, ENTPD4, EPB41L2, EPB41L3, EPCAM, EPHA5, EPHB6, EPHX4, EPS8L1, ERAP1, ERBB2, ERGIC3, ERLIN1, ERO1B, ESRRG, ESYT1, ETNK2, ETV3, EXOC1, EXOC3, EXTL2, EYA4, EZH2, EZR, F3, FAAH, FADS6, FAF2, FAM110A, FAM117A, FAM120C, FAM131B, FAM131C, FAM168B, FAM20C, FAM217B, FAM219A, FAM234B, FAM43B, FAM78B, FARP1, FARSB, FAXC, FBLN7, FBXL17, FBXL2, FBXO30, FBXO44, FBXO45, FBXO8, FBXO9, FBXW7, FCGRT, FEM1B, FER, FERMT1, FERMT3, FES, FEZ1, FGD6, FGF14, FGFR1, FGFR4, FHL2, FHL3, FIBIN, FIBP, FKBP10, FLNA, FMN1, FNDC3A, FNDC3B, FNDC4, FNDC5, FOXE1, FOXJ1, FOXO1, FRMPD4, FRY, FSD1, FSTL4, FTH1, FTO, FXR1, FYRD1, G3BP2, GABARAPL1, GABPB2, GABRA1, GABRD, GABRG2, GAD1, GADD45B, GADD45G, GALM, GALNT10, GALNT17, GALNT3, GAP43, GATAD1, GBA2, GCFC2, GCH1, GCNA, GDI1, GFPT2, GFRA2, GHR, GJB2, GJC2, GLCE, GLDC, GLMN, GLRB, GLS2, GLT1D1, GMCL1, GMNN, GNA13, GNA14, GNAI1, GNAI3, GNAS, GNB5, GNG5, GOLIM4, GOT2, GPATCH1, GPC4, GPCPD1, GPD1, GPD2, GPI, GPKOW, GPN2, GPR12, GPR149, GPR158, GPR37, GPR85, GPT2, GPX1, GRIA2, GRIA3, GRID1, GRIK1, GRIK3, GRIN2A, GRIP1, GSPT1, GSTM4, GSTO2, GTF3C2, GUCY1A2, GUCY1B1, GXYLT1, H1-2, HABP4, HADHB, HAPSTR1, HAUS8, HBB, HCLS1, HCN1, HEBP2, HECW1, HECW2, HELB, HELLS, HERC1, HHAT, HHIPL1, HIBCH, HINT1, HIPK1, HIPK3, HIVEP2, HK2, HLCS, HLF, HLTF, HMG20A, HMG20B, HMGB2, HMOX1, HNRNPDL, HNRNPH2, HPRT1, HS2ST1, HS3ST3B1, HSD3B7, HSDL2, HSPA12A, HSPA12B, HSPA1A, HSPA1B, HSPA5, HSPA6, HSPD1, HYLS1, ICA1, IDH1, IDH3G, IFT52, IGF1R, IGFBP2, IGFBP5, IGSF21, IGSF8, IL17RA, IL17RC, IL17RD, IL1R1, IL1RAPL1, IL6ST, INA, INAVA, ING1, INKA2, INPP5J, INPP5K, INPPL1, INTS10, INTS5, IPCEF1, IPMK, IQSEC3, IRF1, ITGAV, ITGB5, ITIH3, ITM2A, ITPKC, ITPR1, ITPR2, ITPRID2, JAK3, JAKMIP1, JUN, KALRN, KANK1, KANSL3, KARS1, KAT7, KATNAL1, KBTBD11, KCNA2, KCNAB1, KCNF1, KCNJ11, KCNJ3, KCNQ5, KDELR3, KDM2B, KDM5D, KDM6B, KIAA0513, KIAA1143, KIAA1549L, KIDINS220, KIF1B, KIF22, KIF3A, KIF4B, KIFAP3, KIFBP, KLC1, KLHDC1, KLHDC3, KLHL22, KLHL3, KLHL42, KMT2C, KTN1, LAMA5, LAMB1, LAMC1, LANCL1, LAP3, LARP4, LATS2, LDB1, LDB2, LDB3, LDLRAD4, LETM2, LETMD1, LGALS3, LGALS9, LGI2, LGR4, LHFPL1, LIMK2, LMAN2L, LMNB2, LMO4, LMTK1, LOXL2, LPAR2, LPIN1, LPP, LRP10, LRP11, LRP8, LRRC58, LRRC8A, LSM11, LSP1, LTBP2, LTBP4, LYSMD2, LYSMD3, LYZ, MACF1, MAD2L1BP, MAD2L2, MAFF, MAGOH, MAN1B1, MANBAL, MANSC1, MAOA, MAOB, MAP1B, MAP3K12, MAP3K19, MAP3K5, MAP3K8, MAP3K9, MAP4K3, MAP7D2, MAP7D3, MAPK10, MAPK8IP2, MAPKAPK2, MAPKAPK3, MAPRE1, MBTPS2, MCAM, MCL1, MCM4, MCRS1, MDFIC, MDH2, MDK, ME2, ME3, MEAF6, MECR, MEF2C, MERTK, METAP1, METRN, METTL22, MGST1, MICAL2, MICU3, MIDEAS, MIIP, MKNK1, MKNK2, MKRN1, MKX, MLF2, MMP11, MMP19, MOAP1, MOB1A, MOB1B, MOB3B, MOG, MON2, MORF4L1, MOV10, MPC2, MPPED2, MPZL1, MRAP2, MSI1, MSRB1, MTM1, MTMR2, MTMR3, MTMR7, MTX2, MYD88, MYH9, MYO5A, MYRF, MYT1L, NAA50, NADK, NALCN, NAMPT, NAPA, NAPB, NAPG, NARS1, NAXD, NAXE, NBEA, NBEAL1, NBEAL2, NCOA7, NDEL1, NDFIP1, NDRG3, NDUFA9, NDUFS1, NDUFS4, NECAB1, NECAP1, NECAP2, NECTIN2, NELL2, NET1, NEUROD6, NFE2L2, NFIL3, NFKB2, NFKBIZ, NFYB, NHLH2, NHSL1, NHSL2, NIBAN1, NIBAN2, NICN1, NID1, NIT1, NIT2, NLGN4Y, NLRC5, NMB, NMNAT2, NNT, NOL8, NOP58, NOS1, NOTCH2, NOVA1, NPL, NPTN, NQO1, NRDC, NRIP3, NRM, NRN1, NRSN2, NRXN3, NSF, NT5C2, NT5DC1, NTAQ1, NUAK1, NUDCD3, NUDT17, NUP210L, NUP93, NUP98, NXPH1, NXPH2, NXT2, OAF, ODAD3, ODC1, OLA1, OLFM3, OPA1, OPCML, OPHN1, OPN3, OSBPL10, OSBPL11, OSBPL1A, OSGEPL1, OSGIN1, OTUB1, OTUD7A, OTX1, OVGP1, P4HA1, PABPC1, PABPN1, PACSIN2, PAFAH1B1, PAFAH1B2, PAK1, PAK2, PAK5, PALLD, PARD3, PARD6G, PARL, PARN, PARP6, PBDC1, PBX4, PCBP4, PCDH11Y, PCDHB15, PCLO, PCMT1, PCP4, PCSK2, PCSK5, PDCD10, PDE1C, PDIA6, PDLIM5, PDP1, PELI3, PEX16, PEX3, PEX5, PFKM, PFKP, PFN2, PGAM1, PGAP1, PGAP2, PGAP6, PGBD4, PGK1, PGM3, PGS1, PHLDB3, PHYHIPL, PIEZO1, PIGU, PIH1D2, PIK3R4, PIK3R5, PIM1, PIN1, PIP4P2, PIP5K1A, PJA2, PKM, PKNOX2, PLAAT4, PLB1, PLBD2, PLCB1, PLCB3, PLCB4, PLCD1, PLCE1, PLEC, PLEKHA7, PLEKHF2, PLEKHG1, PLLP, PLPP7, PLXDC2, PLXNA2, PLXNB2, PNMA2, PNMA3, PNP, PODXL2, POFUT2, POGLUT3, POLD1, POLR2J, POMGNT1, PON2, POP7, POR, PORCN, POSTN, POU6F1, PPA1, PPAT, PPIP5K2, PPM1L, PPP1R11, PPP1R13L, PPP1R16A, PPP1R9A, PPP2R1B, PPP2R2B, PPP2R5A, PPP2R5B, PPP3R1, PPP4R2, PRCP, PRDX6, PRELID3B, PREP, PRICKLE3, PRKAR2B, PRKCE, PRKCQ, PRKD2, PRKG1, PRMT2IP, PRPF19, PRR18, PRRT3, PRUNE2, PSD4, PSMA4, PSMA5, PSMB2, PSMB5, PSMC3, PSMC4, PSMC6, PSMD1, PSMD12, PSMD3, PSMD4, PSMD7, PTBP1, PTBP3, PTGES3, PTPDC1, PTPN1, PTPN13, PTPN6, PTPN9, PTPRD, PTPRZ1, PTTG1IP, PVALB, PWP1, PXDC1, PXN, PYCR1, QRICH1, R3HCC1, R3HDM2, RAB11A, RAB11FIP1, RAB20, RAB27A, RAB31, RAB33A, RAB34, RAB39B, RAB3A, RAB6B, RAB8B, RALGAPA2, RALGPS1, RAMP2, RAMP3, RANBP3, RANBP3L, RANGAP1, RASGEF1B, RASGRF1, RASSF10, RB1, RBBP4, RBFOX1, RBM3, RBM45, RBM47, RC3H1, RCOR2, RDH14, REEP1, REL, RELA, REPS2, RERGL, REST, RET, RETSAT, RFLNA, RFX2, RGS2, RGS22, RGS6, RGS7, RHBDF1, RHOBTB1, RHPN2, RILPL2, RINT1, RIPK2, RMND5B, RNASEH1, RNASET2, RNF114, RNF146, RNF167, RNF215, RNF220, RNF34, RO60, ROCK1, ROCK2, ROGDI, ROM1, RPF1, RPH3A, RPL34, RPLP0, RPLP1, RPP25, RPS2, RPS27L, RPS6KL1, RRAD, RRAGD, RRAS, RREB1, RSL24D1, RSU1, RTN1, RTN3, RTN4, RTN4R, RUFY2, RUNDC3B, RUSC1, RWDD2B, RXRB, RYR1, SAE1, SAMD15, SAMD8, SAMD9L, SANBR, SASH1, SAT1, SBF2, SBNO2, SCAF11, SCAI, SCAMP1, SCAMP5, SCG5, SCN2A, SCN2B, SCN8A, SCOC, SCRIB, SCRN2, SDC1, SDC2, SDC4, SDF2L1, SEC24A, SEC61A1, SERINC1, SERP2, SERPINH1, SERPINI1, SERTAD2, SESN2, SETD9, SEZ6L2, SFMBT2, SGIP1, SGMS2, SGPL1, SH3BGRL2, SH3BGRL3, SH3GL2, SH3GLB1, SH3GLB2, SH3TC1, SHD, SHROOM4, SIX4, SKP1, SLC10A1, SLC12A5, SLC12A7, SLC12A8, SLC16A10, SLC16A3, SLC16A9, SLC17A5, SLC17A9, SLC19A1, SLC1A3, SLC1A4, SLC1A5, SLC22A15, SLC22A3, SLC24A2, SLC25A1, SLC25A17, SLC25A20, SLC25A3, SLC25A32, SLC25A33, SLC25A4, SLC25A41, SLC25A43, SLC25A46, SLC25A5, SLC26A11, SLC29A1, SLC29A4, SLC2A11, SLC30A1, SLC30A10, SLC32A1, SLC35B3, SLC36A1, SLC38A11, SLC39A1, SLC39A7, SLC3A2, SLC41A1, SLC43A1, SLC44A1, SLC45A1, SLC4A10, SLC4A4, SLC4A8, SLC6A15, SLC6A17, SLC6A6, SLC75A1, SLC7A11, SLC7A8, SLC8A1, SLC8B1, SLF1, SLITRK1, SLITRK3, SLU7, SLX9, SMAD1, SMAD5, SMAD9, SMAP2, SMC5, SMG1, SMIM10, SMIM20, SMO, SMTN, SMUG1, SMYD2, SNAP23, SNAP91, SNCB, SNRPC, SNTG1, SNX14, SNX18, SNX30, SOCS3, SOD3, SPART, SPATA1, SPATA17, SPHK1, SPINT1, SPOCK2, SPOCK3, SPRY1, SPRYD7, SQSTM1, SRF, SRGAP3, SRI, SRPK2, SRRM1, SRSF10, SRSF11, SSBP3, ST14, ST18, ST6GALNAC1, STAT3, STAU2, STEAP3, STK17A, STK38, STMN1, STMN2, STMN3, STON2, STRBP, STX12, STX1A, STX1B, STX3, STXBP1, STXBP2, STXBP5, STXBP5L, STYXL1, SUDS3, SULT4A1, SUPT5H, SUSD4, SV2A, SV2B, SVOP, SWAP70, SYBU, SYNDIG1, SYNGR3, SYNJ1, SYNPO2, SYP, SYPL2, SYT1, SYT11, SYT12, SYT13, SYT16, SYT3, SYT4, TAB1, TAGLN3, TBC1D10A, TBC1D10B, TBC1D25, TBC1D30, TBC1D7, TBR1, TCERG1, TCIRG1, TDP2, TDRKH, TEAD1, TENT4B, TENT5B, TENT5C, TEP1, TES, TESC, TF, TFB1M, TFE3, TGFB1, TGM2, THAP1, THAP7, THBD, THBS1, THOC5, THYN1, TICRR, TIMP2, TIPARP, TIPRL, TLCD1, TLE5, TLR5, TM2D3, TMCO1, TMED10, TMED5, TMEFF2, TMEM120A, TMEM150C, TMEM161A, TMEM164, TMEM169, TMEM178A, TMEM184A, TMEM185B, TMEM203, TMEM240, TMEM25, TMEM263, TMEM38A, TMEM43, TMEM51, TMEM63A, TMEM63B, TMOD3, TMT1A, TMT1B, TMTC4, TNFAIP3, TNFRSF21, TNFSF10, TNIP1, TNNT2, TOB1, TOMM40L, TOP2B, TOR1AIP2, TOR1B, TOR4A, TOX2, TP53, TP53BP2, TPD52L2, TPI1, TPP1, TPRG1, TPST1, TRABD, TRAF3IP2, TRAIP, TRAPPC9, TRHDE, TRIM2, TRIM23, TRIM25, TRIM3, TRIM33, TRIM36, TRIM37, TRIM44, TRIM71, TRIP6, TRPC1, TSC1, TSHR, TSLIG3B, TSPAN33, TSPAN5, TSPAN6, TSPYL5, TTBK2, TTC21B, TTC22, TTLL7, TTYH2, TUBA4A, TUBB, TUBB2A, TUBB4A, TUBGCP4, TUBGCP6, TUSC2, TUSC3, TXLNA, TXNDC16, TYMP, TYRO3, UBA3, UBAP1L, UBAP2, UBE2E3, UBE2H, UBE2J2, UBE2N, UBE2QL1, UBLCP1, UBTD1, UBXN4, UCHL1, UFSP2, UGDH, UGGT1, UGP2, UNC13A, UNC13D, UNC5C, UNC79, UNC80, UPF1, UROS, USF1, USP13, USP32, USP37, USP39, USP48, USP5, USP53, UST, UTY, UVRAG, VAMP1, VAMP8, VASP, VDAC1, VDAC3, VHL, VIP, VIPR1, VPS18, VPS37B, VPS41, VPS45, VPS50, VSIG10, VSNL1, VTA1, VWC2, WARS2, WASHC5, WBP1L, WDR1, WDR17, WDR47, WEE1, WLS, WNT7B, WNT9B, WSB1, WSCD1, XBP1, XPOT, XRCC1, XRN2, YBX1, YIPF6, YWHAB, ZBED5, ZBTB10, ZBTB3, ZC2HC1A, ZC3H12A, ZC3H6, ZC4H2, ZCCHC2, ZDHHC18, ZFAND3, ZFP36, ZFP36L1, ZFYVE9, ZIC5, ZMAT2, ZMYM2, ZNF347, ZNF365, ZNF366, ZNF536, ZNF586, ZNF711, ZNF740, ZNF850, ZNRF3
